Paper: PMC5974201 (part 2 of 2)
Source: Rummagene, which extracts columns of genes from supplementary tables. Genes are given as human symbols even where the study used another organism, and not in the table's order.

Column: Data_Sheet_1.XLS-Young_vs_AD_Down-Node1
Caption: Data Sheet **S1**  Up-regulated and down-regulated interactions of young vs. aging, aging vs. AD and young vs. AD  Click here for additional data file
Genes (670): ABL1, ABLIM3, ACTB, ACTN1, ACTN2, ACVR1, ADAM15, ADAM17, ADAM2, ADAR, ADCY1, ADCY5, ADORA1, ADSS1, AGRN, AK5, AKAP3, AKR1B1, AKT1, AKT1S1, ALAS1, ALB, ALCAM, ALDOA, ALDOC, ALG3, AMPH, ANXA7, AP1S1, AP2M1, AP3M2, APBB1, APEX1, APP, AR, ARAF, ARHGDIA, ARHGDIG, ARL6IP5, ARPC3, ARRB2, ATF2, ATF4, ATF6, ATN1, ATP2A2, ATP5F1A, ATP5F1B, ATP5F1C, ATP6V0B, ATP6V0D1, ATP6V0E2, ATXN1, ATXN2, BACE1, BCAP31, BCL2L1, BDNF, BHLHE40, BMP2, BMPR2, BNIPL, BRCA1, BTRC, BUB3, C1QBP, CALM1, CALR, CAMK2B, CAMK4, CAMSAP1, CASK, CATSPERT, CCDC85B, CCHCR1, CCK, CCNC, CCND1, CCR7, CD247, CD2BP2, CDC37, CDC42, CDC5L, CDIPT, CDK4, CDK5, CDS1, CDS2, CHD3, CHD8, CHGB, CHMP1B, CHRM3, CHRNA4, CKAP5, CLTC, CNOT7, CNR1, COIL, COL12A1, COL4A3, COL4A5, COPS2, COPS4, COPS5, CPE, CPNE4, CRBN, CREBBP, CRH, CRHBP, CRHR2, CRK, CRKL, CRMP1, CS, CSNK2A1, CSNK2B, CTBP1, CTBP2, CTCF, CX3CR1, CXCR1, CXXC1, CYP3A4, DAPK1, DAZAP2, DCTN2, DDB1, DDC, DDIT3, DDX24, DDX5, DGAT1, DLG3, DLG4, DMAP1, DNAJC11, DNM1, DRAP1, DUT, DVL1, DVL2, DYNC1H1, DYNC1I1, DYNLL1, DYRK2, E2F1, E2F3, E2F4, E2F6, EDF1, EGFR, EGR1, EIF1B, EIF3I, EIF4H, ELOB, ELOC, ENTPD6, EP300, EP400, EPHA4, EPS15, ESR1, EXOSC10, EXOSC5, EXOSC6, EXOSC7, F2RL2, F5, FASN, FASTK, FBP1, FCRL3, FECH, FGFR2, FGFR4, FHL2, FKBP1A, FN1, FOSL1, FOXA2, FSHR, FURIN, FZD4, GABARAPL2, GABPA, GABRG2, GAD1, GAD2, GAPDH, GATA1, GATA4, GDI2, GIPC1, GMPS, GNAI1, GNAO1, GNAS, GNB1, GNPNAT1, GORASP2, GOT1, GOT2, GPAA1, GPI, GPRASP1, GPX4, GRB2, GRIN1, GRIN2A, GRK5, GRM7, GRP, GSTA3, GSTA4, GSTK1, GSTP1, GSTZ1, GTF2B, GTF2F1, GTF3C1, H2AX, HADHA, HDAC2, HDAC3, HDAC5, HK1, HMGA1, HMGB1, HMMR, HNF4A, HNRNPH1, HNRNPK, HPCAL1, HPRT1, HRAS, HSF1, HSP90AA1, HSP90AB1, HSPA4, HSPA9, HTR2A, HTR2C, HTT, ID2, IDH3B, IER3, IFNAR1, IGF1, IGSF21, IKBKG, IL6, ILK, INSR, IRF1, ITCH, ITGA7, ITGAV, ITPKA, IVL, JAG1, JAK1, JAK2, JUN, JUND, JUP, KCNA2, KCNB1, KCNH2, KCNQ2, KCNQ5, KHDRBS1, KIT, KRAS, KRT10, KRT18, LDB3, LDLRAP1, LDOC1, LIPA, LMO4, LNX1, LPAR2, LPL, LSM1, MAG, MAGED1, MAP1LC3B, MAP2K1, MAP2K4, MAP3K7, MAPK1, MAPK10, MAPK14, MAPK6, MAPK8, MAPK8IP1, MAPK9, MAPT, MBP, MCRS1, MDFI, MDH1, MDM2, MED23, MED31, MEF2C, MEPCE, MGMT, MID2, MIF, MME, MMP1, MMP7, MOAP1, MPI, MRPS26, MTA1, MYCBP2, MYO5A, MYRIP, NADK, NAGK, NAP1L5, NAPA, NCALD, NCBP2, NCOR1, NCOR2, NDEL1, NDN, NDUFA5, NDUFS2, NEDD8, NEFL, NFE2, NFKB1, NFYB, NGF, NIF3L1, NME1, NMNAT2, NOL4, NOS1, NPR2, NPY, NR2C2, NR3C1, NRF1, NRIP1, NTRK2, OCRL, OLIG2, OPRM1, PACSIN1, PAFAH1B1, PAK1, PAK4, PARP1, PAX5, PBX3, PCNA, PDE2A, PDE6D, PDGFRA, PDK2, PEA15, PEBP1, PFDN1, PFKM, PHB2, PHKB, PHYHIP, PI4KA, PI4KB, PIK3CB, PIK3R1, PIN1, PJA1, PJA2, PKN1, PLA2G2A, PLAT, PLCB1, PLCB3, PLCG1, PLG, PLK1, PLN, PMM1, PMVK, POLH, POLR1C, POLR2A, POLR2B, POLR2I, POLR2L, POLR3A, POT1, PPARGC1A, PPME1, PPP2CA, PPP2R1A, PPP3CA, PPP3R1, PRKAA2, PRKACA, PRKACB, PRKAR1A, PRKAR2A, PRKCA, PRKCB, PRKCD, PRKCE, PRKCG, PRKCI, PRKCSH, PRKCZ, PRKDC, PRKN, PRMT1, PRMT5, PRNP, PRP4K, PSAP, PSEN1, PSMA1, PSMA3, PSMA7, PSMB5, PSMC1, PSMC5, PSMC6, PSMD4, PSME1, PTCD3, PTK2B, PTN, PTPN1, PTPN11, PTPN12, PUF60, PYGB, RAB27B, RAB3A, RAB3B, RAB7A, RABAC1, RABIF, RAC1, RAD21, RAI1, RALA, RALYL, RAN, RANBP1, RAP1A, RAP1GAP, RASA1, RASGRF2, RBBP4, RBP1, RBX1, RECQL5, RET, RFX5, RGPD5, RGS16, RGS2, RGS3, RGS4, RGS6, RGS7, RHOA, RHOG, RIMS1, RIT2, RNF11, RNF144A, RNPS1, RPH3A, RPL31, RPP14, RPS6KA2, RPS6KB1, RPS6KB2, RSPRY1, RTN3, RUVBL2, RYBP, SALL1, SCD, SDC1, SETDB1, SGTA, SH3GL2, SH3GL3, SH3KBP1, SHC3, SHH, SHMT2, SIN3A, SIRT6, SKAP1, SKP1, SLC25A1, SLC25A6, SLC8A2, SLN, SMAD2, SMAD3, SMAD4, SMAD7, SMARCA2, SMARCA4, SMARCB1, SMC3, SMPD3, SNAP25, SNAP29, SNAPC5, SNCA, SNCG, SNRPE, SP1, SP2, SPHK2, SPTAN1, SRC, SREBF2, SRF, SRPRB, SS18L1, SST, STAM, STAM2, STAT1, STAT2, STAU1, STK16, STK17A, STK3, STMN2, STRN, STRN4, STUB1, STX12, STX1A, STXBP1, SUB1, SUCLG1, SUMO1, SUZ12, SYN1, SYNJ1, SYNJ2, SYT1, SYT3, TAC1, TAF1, TAF6, TAF7, TAT, TBK1, TBP, TBPL1, TBXA2R, TCEA2, TCF12, TCF4, TERF1, TERF2, TERF2IP, TFAP2A, TH, THAP1, THAP7, THBS1, TLN1, TNFRSF25, TOLLIP, TOMM20, TPI1, TRADD, TRAF2, TRAF3, TRAF6, TRIB3, TRIM28, TRIM37, TRIP13, TRMT2A, TRPC3, TRPC5, TSG101, TSPYL4, TTK, TUBA1A, TUBA1B, TUBA4A, TUBB, TUBB2A, TUBB3, TUBGCP4, TYMS, TYR, TYRO3, UBA1, UBA52, UBB, UBC, UBE2D2, UBE2K, UBE2N, UBQLN1, UBQLN4, UCHL1, UCHL5, UNC119, UNC13B, UPRT, USF1, USF2, USP11, USP13, USP14, USP21, USP32, USP33, USP8, UTP14A, UTP6, VAMP2, VCP, VDAC1, VDAC3, VHL, VIPR1, VLDLR, VPS11, VPS25, VPS4A, VPS4B, VRK3, VSNL1, VTA1, WDR5, WDR77, WDR82, WWP1, XRCC6, YWHAB, YWHAE, YWHAG, YWHAH, YWHAQ, YWHAZ, YY1, ZAP70, ZBTB25, ZBTB7A, ZFC3H1, ZFPM2, ZNF638, ZW10, ZWINT, ZYX

Column: Data_Sheet_1.XLS-Young_vs_AD_Down-Node2
Caption: Data Sheet **S1**  Up-regulated and down-regulated interactions of young vs. aging, aging vs. AD and young vs. AD  Click here for additional data file
Genes (738): ABAT, ABI1, ABL1, ACACA, ACAT2, ACLY, ACTA1, ACTB, ACTN1, ACTN2, ACVR1, ACVR1B, ADAM15, ADCY1, ADCY2, ADCY7, ADCY9, ADH6, ADORA1, ADSS1, AGPAT4, AGRN, AK5, AKAP13, AKAP3, AKT1, AKT1S1, AKT3, ALB, ALDH3B2, ALDOA, AMPH, ANAPC7, ANXA7, AP1S1, AP2A2, AP2M1, AP2S1, AP4E1, APBB1, APEX1, APLP1, APP, ARAF, ARF6, ARHGAP22, ARHGDIA, ARHGDIG, ARHGEF2, ARHGEF7, ARID1B, ARIH2, ARL15, ARPC3, ARRB2, ATF2, ATF3, ATF6, ATP2A2, ATP5F1A, ATP5F1B, ATP5ME, ATP5MG, ATP5PB, ATP5PD, ATP6V0B, ATP6V0D1, ATP6V1E1, ATP6V1F, ATXN1, ATXN3, AURKA, BABAM2, BAIAP2, BATF, BCAR1, BCL10, BCL2L1, BCLAF1, BCR, BDNF, BDP1, BID, BIRC2, BMP4, BMPR2, BRAF, BRCA1, BRF2, BTRC, BUB3, BYSL, C1QBP, CA12, CACNA1A, CACNA1C, CALM1, CALML3, CALML6, CALR, CAMK2A, CAMK2B, CAMK2D, CAMK4, CAMKK1, CAMKK2, CASK, CASP2, CASP3, CASP9, CBX1, CCDC85B, CCK, CCL27, CCNA1, CCNB1, CCND1, CCNH, CD2BP2, CD47, CDC20, CDC25B, CDC37, CDC42, CDC42EP1, CDC5L, CDC73, CDH1, CDH10, CDIPT, CDK14, CDK4, CDK5, CDK9, CDKN1B, CDKN2A, CDS1, CFL1, CFTR, CHCHD3, CHD2, CHD3, CHEK1, CHGB, CHMP1B, CHN1, CHPF, CHUK, CLIC4, CLK4, CLTB, CLTC, CNDP1, CNN1, CNTF, CNTN2, COIL, COL17A1, COL1A2, COPB2, COPS2, COPS4, COPS5, COPS6, CORT, CPLX1, CPNE4, CPSF3, CRBN, CREB1, CREBBP, CRH, CRK, CRMP1, CRTC2, CRY2, CRYAB, CSNK1A1, CSNK1D, CSNK1E, CSNK1G1, CSNK1G3, CSNK2A1, CSNK2B, CTBP1, CTBP2, CTCF, CTSK, CUL1, CYP3A5, DAPK1, DAZAP2, DCC, DCP1A, DCTN1, DCTN2, DDA1, DDB1, DDIT3, DDX24, DDX5, DDX50, DDX56, DECR1, DGKB, DGKZ, DKK1, DLD, DLG3, DLG4, DMPK, DNAJC5, DNM1, DPM2, DRAP1, DRD2, DTX2, DUSP11, DUSP22, DVL1, DYNC1I1, DYNLL1, DYRK2, E2F1, E2F3, E2F4, E2F6, ECHS1, EDF1, EEF1A1, EGFR, EGR1, EIF1B, EIF4A3, EIF6, ELK4, ELOC, ENTPD6, EP300, EPHA4, EPHB2, EPHB3, EPS15, ERBB3, ESR1, ESR2, EXOC2, EXOC6, EXOC7, EXOSC5, EXOSC6, EXT2, FADD, FASN, FEZ1, FGFR2, FHL1, FHL2, FKBP1A, FN1, FOXA1, FURIN, FXR2, GAB2, GABARAP, GABARAPL2, GABPA, GAD1, GAD2, GALNT14, GAPDH, GAS7, GATA1, GCH1, GDI1, GGA2, GGT7, GHRH, GIPC1, GIT1, GLI3, GNAI1, GNAO1, GNAS, GNB1, GNG2, GNG3, GNPAT, GNPNAT1, GOLGA3, GOPC, GORASP2, GOSR2, GOT1, GOT2, GP1BA, GPAA1, GPI, GRB2, GRB7, GREM1, GRIN1, GRIN2A, GRK5, GRM1, GRM5, GRP, GSK3B, GSTA4, GSTM3, GSTZ1, GTF2B, GTF2F1, GUK1, H2AX, HABP4, HDAC2, HDAC3, HDAC4, HDAC5, HK1, HMGA1, HMGB1, HMOX2, HNF4A, HNRNPH1, HNRNPK, HPRT1, HRAS, HSD17B10, HSF1, HSP90AA1, HSP90AB1, HSPA2, HSPA5, HTR2C, HTT, IARS1, ID2, IFNG, IGF1, IKBKG, IL2, IL6, IMMT, IRF3, ITGA4, ITGA7, ITGAV, ITGB1, ITPK1, ITPKA, ITPR1, JAK1, JAK2, JUN, JUND, JUP, KAT5, KCNA2, KCNAB2, KCNQ2, KEAP1, KHDRBS1, KHK, KHSRP, KIAA0408, KIFAP3, KIT, KLHL22, KNG1, KPNA2, KRAS, KRT18, LARP1, LCK, LDHA, LDLRAP1, LDOC1, LEMD3, LIMK1, LMTK2, LNX1, LPL, LRP1, LSM1, LYST, MAGEA11, MAGED1, MAP1A, MAP1B, MAP2K1, MAP2K4, MAP3K7, MAPK1, MAPK10, MAPK11, MAPK14, MAPK3, MAPK6, MAPK8, MAPK8IP1, MAPK9, MAPT, MARK2, MARK3, MARK4, MBOAT1, MBP, MCRS1, MDFI, MDH1, MDM2, MECP2, MED1, MED15, MED31, MEF2C, MGAT1, MGLL, MIF, MME, MOAP1, MPDZ, MPHOSPH6, MPI, MUC12, MYCBP2, MYO5A, MYO7A, MYOC, MYOD1, MYPN, NAGK, NAP1L5, NAPA, NARS1, NCAM1, NCAN, NCOA1, NCOA2, NCOA3, NCOR2, NDEL1, NDN, NDUFA5, NEFL, NFKB1, NFYB, NGF, NIF3L1, NME1, NMNAT2, NMRK1, NOLC1, NOS2, NPR2, NPY, NR2C2, NR3C1, NR4A1, NRF1, NRIP1, NSF, NSG2, NTRK2, NUAK1, OSBPL1A, PABPC4, PACSIN1, PAFAH1B1, PAFAH1B3, PAK1, PAK4, PARP1, PAX5, PBX3, PCCB, PCNA, PDCD6IP, PDE4DIP, PDE6D, PDGFRA, PDK2, PELI3, PENK, PFDN1, PFN2, PGM3, PHYHIP, PI4KA, PIK3CA, PIK3R1, PIK3R2, PIM2, PIN1, PIP5K1C, PJA1, PKP2, PLA2G12A, PLA2G3, PLA2G6, PLCB1, PLCB3, PLD2, PLK1, PLN, PNOC, POLR2C, POLR2E, POLR2I, POLR2L, PPARG, PPARGC1A, PPFIA2, PPP1CA, PPP2CA, PPP2R1A, PPP2R2B, PPP3CA, PPP4C, PRKACA, PRKAR1A, PRKAR2A, PRKAR2B, PRKCA, PRKCB, PRKCD, PRKCE, PRKCG, PRKCI, PRKCSH, PRKCZ, PRKDC, PRKN, PRMT1, PRMT5, PRNP, PRP4K, PRPF8, PSMA1, PSMA2, PSMA3, PSMA4, PSMA7, PSMB7, PSMC1, PSME1, PTK2B, PTN, PTPN11, PUF60, RAB11A, RAB3A, RAB7A, RABAC1, RAC1, RAD21, RALA, RALYL, RAN, RANBP9, RAP1GAP, RASA1, RASGRF2, RBBP4, RBBP5, RBX1, RDH12, RFC4, RFX5, RGS2, RGS3, RGS4, RIBC2, RIMS1, RIMS2, RNF11, RNF139, RNPS1, RPH3A, RPS6KA2, RPS6KA5, RPS6KB1, RTN3, RUVBL2, RXRG, RYBP, S100B, S1PR5, SCD, SDC1, SETDB1, SF3A2, SH3GL1, SH3GL2, SHMT2, SKIC8, SKP1, SLC11A2, SLC25A6, SLC9A1, SMAD2, SMAD3, SMAD4, SMAD7, SMPD1, SMPD3, SNAP25, SNAPC5, SNAPIN, SNCA, SNRPE, SOD1, SOX10, SP1, SPRY2, SPTAN1, SRC, SRCIN1, SREBF2, SRF, SST, SSTR5, ST3GAL4, ST3GAL5, STAT2, STMN2, STRN, STUB1, STX11, STX12, STX16, STX1A, STX1B, STX2, STXBP1, STXBP5, STXBP6, SUFU, SUMO1, SUZ12, SYN1, SYNJ1, SYNJ2, SYT1, SYT9, TAC1, TAF1, TAF7, TBCB, TBCD, TBP, TBPL1, TCEA2, TCF4, TERF2IP, THAP1, THRB, TIRAP, TK1, TLE1, TLR9, TNF, TNFRSF21, TNFSF10, TNNI3, TNNT1, TOM1L1, TOMM20, TOMM40, TPH1, TPI1, TPM1, TRAF2, TRAF3, TRAF6, TRIB3, TRIM28, TRIM37, TRIM9, TRIP13, TRPC6, TRPV4, TSG101, TSPYL4, TTK, TUBA1A, TUBA1B, TUBA1C, TUBA4A, TUBB, TUBB2A, TUBB3, TXLNB, UBA1, UBA52, UBB, UBC, UBE2D2, UBE2G2, UBE2K, UBE2N, UCHL1, UCHL5, UNC13B, UPP1, USP14, USP32, USP33, USP7, UTS2R, VAMP2, VAMP7, VAV3, VCP, VCPIP1, VDAC1, VIPR1, VLDLR, VPS72, VSNL1, VTA1, WDR5, WDR77, WIF1, XRCC6, YWHAB, YWHAE, YWHAG, YWHAH, YWHAQ, YWHAZ, YY1, ZAP70, ZNF512B, ZNRD2, ZYX

Column: Data_Sheet_1.XLS-Ageing_vs_AD_Up-Node1
Caption: Data Sheet **S1**  Up-regulated and down-regulated interactions of young vs. aging, aging vs. AD and young vs. AD  Click here for additional data file
Genes (124): ABCA1, ABL1, ACTB, APOBEC3C, ARHGDIB, ATF7IP, ATN1, B2M, BCL2, BNIPL, CCDC85B, CCNA2, CEBPB, CHD9, CNBP, COMT, CP, CRYAB, CTCF, CYFIP1, CYP27A1, CYP4A11, E2F1, EDN1, EIF3B, ENTPD5, EP300, FAM107A, FLG, FLNA, FN1, FOXO1, FOXO3, FYN, GABPA, GJA1, GLP1R, GMPS, GNA12, HDAC1, HIPK1, HIPK2, HLA-A, HLA-B, HMGCL, HMGN3, HSD17B8, HSP90AA1, IGF1R, IKBKG, ILK, IMPDH2, KCNA2, KIF2A, KLF6, LAMP1, LYAR, MAFK, MAPK6, MAX, MXI1, MYC, MYO6, NEBL, NFE2L1, NFKBIA, NHERF1, NPL, NR2C2, PAK4, PIK3R1, PINX1, PLCD4, PLCG1, PRKG1, PRPF40A, RAB13, RAD21, RAMP1, RBM17, RELA, REST, RGPD5, RHOA, RNF114, RNF144A, RPL12, RPL23A, RPLP1, RPS16, RPS6, RXRA, S100A1, SF3B1, SGK1, SH2B2, SHH, SNRPA, SOX9, SP1, SPI1, SRRM2, STK11, TCEA1, TERF1, TJP1, TNPO1, TOM1L1, TRIM22, TRIP6, TYK2, UBC, UBE2I, UBE2L3, UBR5, USF1, USP1, VIM, XPC, YBX1, YWHAB, YWHAZ, ZBTB16, ZEB1

Column: Data_Sheet_1.XLS-Ageing_vs_AD_Up-Node2
Caption: Data Sheet **S1**  Up-regulated and down-regulated interactions of young vs. aging, aging vs. AD and young vs. AD  Click here for additional data file
Genes (145): ABL1, ACACB, ACTA1, ACTB, ADAM15, ADRB2, AGRP, AKAP13, AKR1C4, AP1B1, AR, ARAF, ARHGAP22, ARHGDIB, ARRB1, ATF7IP, ATXN1, B2M, BCL2, BRD8, CALCRL, CAPN2, CEBPB, CLDN5, CNBP, CSNK1D, CTBP2, CTCF, CTTN, CYFIP1, CYP1A2, CYP27A1, CYP4A11, DDB1, EGFR, EHHADH, EIF3B, EIF6, ELF1, EP300, ERBB2, ESR1, FADS2, FAM107A, FN1, FOXO1, FOXO3, FURIN, FXR1, FYN, GATA1, GJA1, GNB2, GRB2, HDAC1, HIPK1, HIPK2, HLA-A, HLA-B, HLA-C, HMGCS2, HNF4A, IAPP, ILK, IMPDH2, ITGA6, KHK, LASP1, LCK, MAPK3, MAX, MCM5, MYC, MYPN, NEBL, NFKB1, NFKBIA, NHERF1, NPAS2, NR1H4, NR3C1, NUDT3, PAK4, PCNA, PIK3CA, PIK3R1, PIKFYVE, PLCG1, PLSCR1, PLTP, PPP2CB, PPP4C, PRKAR1A, PRKCA, PRKCD, PRKCE, PRKD2, PRPF40A, PTBP1, PTMA, PXN, RAD21, RAMP1, RASA1, RBM17, RELA, RHOA, RIMS2, RPL11, RPL23A, RPS6, RPS6KA5, RXRA, RXRB, SELL, SF3A2, SH2B2, SMAD1, SMAD2, SMAD3, SMAD4, SMC1A, SOD2, SOX9, SP1, STAG2, STK11, SUFU, SUMO4, TJP1, TNPO1, TP53, TRIP6, TTK, TYK2, UBC, UBE2L3, UBR5, USP1, VAMP3, VIM, XPC, YBX1, ZBTB16, ZEB1

Column: Data_Sheet_1.XLS-Ageing_vs_AD_Down-Node1
Caption: Data Sheet **S1**  Up-regulated and down-regulated interactions of young vs. aging, aging vs. AD and young vs. AD  Click here for additional data file
Genes (171): ACTB, ACTN1, ACTN2, ACVR1, AK5, AKT1S1, ALDOA, ALDOC, AP2A2, AP2M1, APP, ARHGAP29, ARPC3, ATXN2, B2M, BDNF, BNIPL, BRCA1, BTRC, C1QBP, CALR, CASK, CCNB1, CDC37, CDC42, CDK5, CDS2, CHD3, CHGB, CHRNA4, CLTC, COPS5, CPNE4, CSNK2B, CTBP2, CTCF, DDX24, DLG4, DNM1, E2F4, EGR1, EIF1B, ENTPD4, ENTPD5, ENTPD6, EP300, EPS15, EXOSC6, FHL2, GAD1, GAPDH, GMPS, GNAS, GRB2, GRK5, GTF2B, HIF1A, HK1, HMGCL, HPRT1, HRAS, ITGA7, JUN, KCNH2, KCNQ2, KRT18, LPL, MAGED1, MAP2K1, MEF2C, MMP7, MYC, NCALD, NDEL1, NDUFA5, NME1, NPR2, NUP93, PACSIN1, PDHA1, PIN1, PJA1, PLAUR, PLCD4, PLK1, PMVK, POLR3A, PPME1, PPP2CA, PPP2R1A, PPP3CA, PRKACA, PRKCG, PRKCZ, PRMT1, PRMT5, PSMA3, PTK2B, PUF60, RAB3A, RABAC1, RAC1, RAN, RASGRF2, REST, RFX5, RGPD5, RGS2, RNF126, RNPS1, RPLP1, RPS6KA2, SH3GL2, SH3GL3, SHH, SLC25A6, SMARCA4, SMC3, SNAP25, SPI1, SPRY1, SRC, SRF, SST, STAT3, STK17A, STX1A, STXBP1, SUB1, SYN1, TAC1, TAF1, TBK1, TBP, TBPL1, TERF2IP, TGFB1, TLN1, TP53, TRADD, TRAF3, TRAF6, TRIM28, TRIP13, TSG101, TTK, TUBB, TUBB2A, TYRO3, UBB, UBC, UBE2I, UBE2N, UCHL1, UCHL5, USF1, USP14, USP43, VASP, VDAC1, VEGFA, VHL, VLDLR, WDR20, XRCC6, YES1, YWHAG, YWHAH, YWHAQ, ZFPM2, ZW10

Column: Data_Sheet_1.XLS-Ageing_vs_AD_Down-Node2
Caption: Data Sheet **S1**  Up-regulated and down-regulated interactions of young vs. aging, aging vs. AD and young vs. AD  Click here for additional data file
Genes (215): ACACA, ACIN1, ACTN1, ADAM15, AKT1, AKT1S1, ALDOA, AMPH, ANAPC7, AP1S1, AP2A2, APP, ARAF, ARIH2, ATF4, ATP2A2, ATP6V1E1, ATXN7, AURKA, BATF, BAX, BCL10, BDNF, BMP2, BMP4, BRCA1, BTRC, C1QBP, CACNA1A, CASK, CASP1, CASP3, CASP8, CASP9, CBX1, CCNB1, CD44, CDC42, CDH5, CDK5, CDS1, CHGB, CLK4, CLTC, COL2A1, COPS5, CPLX1, CPNE4, CPSF3, CREBBP, CSNK1D, CSNK1E, CTBP2, CTCF, CTNNB1, CTSK, DCP1A, DDB1, DDX50, DKK1, DLG4, DLL4, DMPK, DNM1, ECHS1, EGR1, EIF6, EP300, EPHA4, ESR1, ESR2, ETS1, FGR, FHL2, FN1, FOS, GAD1, GAPDH, GATA1, GCH1, GNAS, GNPAT, GPAA1, GRB2, GREM1, GRM1, GRP, GSTA4, GTF2B, HIF1A, HK1, HMGA1, HPRT1, HRAS, IL10, IL2, ITGA7, JUN, KDR, KHK, KIAA0408, KIFAP3, KRT18, LARP1, LEPR, LPL, MAGED1, MAP2K1, MAP3K10, MAPK14, MAPK3, MAPK8, MCM5, MED1, MED31, MGLL, MMP2, MYPN, NDC1, NDEL1, NEFL, NEK1, NME1, NOTCH1, NR3C1, NSF, NUP93, PARD6B, PCCB, PDCD6IP, PENK, PIN1, PJA1, PKP2, PLK1, PLTP, PPP2CA, PPP2R1A, PPP2R2B, PRKACA, PRKCG, PRKCZ, PRKDC, PRMT1, PSMA3, PSMA7, PTK2B, PUF60, PXN, RAC1, RALA, RAN, RANBP9, RASA1, RASGRF2, REST, RGS2, RIMS2, RNF126, RPS6KA2, RXRG, SELL, SELP, SERPINE1, SF3A2, SH3GL2, SHMT2, SMAD1, SMAD3, SNAP25, SNCA, SOD2, SPI1, SRF, SST, STX1A, STX2, STXBP6, SUB1, SUFU, SULT2B1, SUMO1, SYNJ2, TAC1, TCF4, TGFB1, TIE1, TIMM50, TOMM20, TP53, TRAF2, TRIM28, TRIP13, TRIP6, TTK, TUBA4A, TUBB, TUBB2A, UBB, UBC, UBE2N, UCHL1, UCHL5, USP14, UTS2R, VEGFA, VIM, VLDLR, WIF1, XRCC1, XRCC6, YWHAE, YWHAG, YWHAH, YWHAQ
